Paper: PMC10620861
Source: Rummagene, which extracts columns of genes from supplementary tables. Genes are given as human symbols even where the study used another organism, and not in the table's order.

Column: ijmsv20p1722.nxml--Cytokines
Genes (12): CCL2, CCL3, CCL5, CXCL10, CXCL9, IL10, IL15, IL17A, IL2, IL4, IL5, IL6
